Paper: PMC12048349 (part 1 of 2)
Gene lists read by software from the paper's tables and supplementary files (Rummagene). Names were converted to human gene symbols, whatever the organism studied; row order is not kept.

Column: 41388_2025_3305_MOESM1_ESM.pdf-82-MED12
Genes (8): MED17 MED21 MED23 MED25 MED10 MED14 MED16 MED24

Column: 41388_2025_3305_MOESM1_ESM.pdf-85-EP300
Genes (6): NCOA5 NCOA3 NCOR2 CREBBP NCOA1 NCOA2

Column: 41388_2025_3305_MOESM3_ESM.xlsx-SUMO-repressed_586-SUMO-repressed_genes
Genes (558): SHANK3 RALB PDGFRA RELB CREB3L2 PCDHGB5 ZNF737 CIT UXS1 TP53BP2 VEZF1 SLC12A6 LRRC28 ZNF93 STARD13 CAMK2D ARHGEF10 PPP1R18 TMSB4Y CARD8 GPER1 CD34 SNN GBP1 PITPNM2 NFYA BMF ZNF708 ZNF614 APCDD1 SECISBP2L KBTBD2 CNTRL SEMA4B PCDHGC4 PLCG1 SOS2 BST2 SMIM14 ZFP36 SMIM3 CPAMD8 LAIR1 PCDHGA8 KDM5B MACF1 LRIF1 GALNT7 NCOA1 PBX3 PCDHGB3 ZNF608 CDC42BPB TNK2 CTNNA1 PRUNE2 MOB1B WBP1L PCDHGA5 KLHL5 FBXL5 ATF7IP PCDHGC3 PNPLA8 PCDHGA2 CREB3L1 MAML2 UNC13B CENPE AGGF1 GOLGB1 ATRX HFE CSGALNACT1 CTDSP2 GNG2 CRAMP1 PRKG1 KRCC1 ZNF467 CNR1 MEF2C DNTT OAS3 GFOD1 PELI2 MYO18A CABLES1 PLEKHG4B MTMR6 IL2RG RGMB SH2B3 SOX4 PLEKHG2 PCNT TBXA2R SUN2 ADCY6 ZMIZ1 TRIM6 DDAH2 SLC2A3 JMJD1C ARAP2 SHPK SPN APBB2 CREBRF ADAMTS9 APH1B MAML3 ZBTB21 ITGA6 CTSS LRRC8C CDKN3 NF1 ZBTB10 CILK1 SDCBP CD84 FAM171A1 USP9X PRAG1 MYO18B PBXIP1 MAN1A1 PCDHGB4 HIVEP2 TMEM263 TASOR IER2 RCSD1 JAK1 ARID4A STARD9 PRKAR1A ENPP2 ZNF570 PALM2AKAP2 SFMBT2 MDK GLG1 RIN2 MSMO1 CHST2 ARID5B DEPP1 ETV5 ZNF667 GNG11 TRIM37 FAM43A ZNF681 PRKD3 SH3PXD2A CLEC2B HERC5 DLG4 WDR72 ABCB4 PIK3CA ANGPT2 FHIP2A ZMAT3 VPS13B MORC3 CCNG2 NCKAP1L RP2 PRKCH TSPOAP1 SLC26A9 MED12 PTCRA ZNF480 PHLDA1 TENM4 WASHC4 ZNF583 GIMAP2 ARID4B ADAMTS15 ZNF28 ZNF510 DESI2 TXLNB HLA-E ZNF117 PCDHGB2 CENPF UBL3 DOCK10 PCDHGA10 SATB1 CROT ARHGAP4 AOPEP MKI67 ZNF493 KIAA1671 CHD7 ZNF704 FMNL3 POU2F1 EIF2AK4 CDKN2D IL10RB RNF44 CHD2 HLA-DOA NAGK ZC3H6 CUEDC1 BACC1 PRDM2 PALM ADGRL1 PLXND1 CPM EIF2AK3 KCNJ2 MMP14 BTBD2 HMGCS1 TSC22D1 ZNF160 C3orf52 CYRIA RGL1 PANK2 ARPP21 TRIM6-TRIM34 JAK3 SEMA6C SAMD9L TRANK1 NAV1 HMGCR SERINC1 TACC3 CBFA2T3 GJC1 ZNF506 PDGFRB HBP1 TULP4 IRF1 KBTBD11 YPEL3 HECTD4 TLE4 RESF1 UBE2H ZNF84 MZB1 SPINK4 CD109 ATP2B4 RARA ELK3 COL9A3 APBA1 ZNF43 CKAP2 KLHL24 MYLIP ANKRD50 ALPK1 MAP2 ENTPD4 RB1CC1 ZNF816 QPRT MR1 PDGFA TOP2B WFS1 ZNF253 ZNF845 OPTN PCDHGA7 SCYL2 APC2 ZNF525 CDK6 ZNF140 PIK3C2B ZNF606 GPR176 ZNF10 SETD1B ATP2A3 CDS2 HLA-DRA IL7R TMEM129 FBXO30 ABI2 TSC22D3 BCL11A NFATC4 CHD3 LHFPL2 EDA FAM53A ZNF91 PLSCR1 SESN3 DYNC2I2 PCDHGC5 GRAP ATP10D UBR4 ARHGAP5 EGFL7 ZNF134 TLR1 ZFP82 MDM2 ZNF559 CCDC90B ZNF616 SPRY2 PTEN ARHGAP32 ARRDC5 SUMO3 TCFL5 BMI1 BMPR2 HLA-B ZNF429 ZNF850 ZNF566 APAF1 WIPF1 PCDHGA11 ZCCHC7 STX7 ZNF701 SLC38A2 ARL4D ZDHHC17 LEF1 SMARCA2 DUSP6 TET2 UHRF1 ROCK1 PCDHGA4 CTTNBP2NL RAB13 GCSAM ZMYM1 NSRP1 HLA-DRB1 ZNF569 UBALD2 NADK2 PCDHGA9 PCDHGA12 CASD1 CHD9 ST8SIA4 KANK2 DAB2IP JUND GINM1 UBE2J1 GPSM2 FAM111A PTPN7 GBP4 ZNF267 TIPE1 FOXN3 PCDHGA6 NMI STAP1 CYP51A1 BTG2 IRS2 HLA-DPB1 HSD17B11 ACOX1 PCDHGA1 GPSM3 FCGR2A ZNF268 MILR1 PARP14 ZNF675 LITAF GSN HDAC5 PSD4 TRIB1 MXD4 HECA BEST3 WSB2 FOXO1 PTPRJ PLXNB2 HHEX EPB41L1 PCMTD1 SLC25A24 RNF213 BCL9L FERMT2 ARRDC3 ZNF529 HLA-DPA1 EIF4G3 LIMCH1 ATP8B2 CIITA COMMD3-BMI1 CLIP2 ZNF85 RC3H2 ZNF605 IFIT3 PIK3R1 ARHGAP23 TP53INP1 ZNF836 PPP1R15A SORBS1 MGAT5B MCRIP1 TRPV1 IPCEF1 PIK3CG HERC3 ABCA1 TCF4 ZNF682 PCDHGB6 POU2AF1 RFX7 ZFP30 AFF4 CDKN2C A2M BAZ2B ARHGAP6 CACNB2 MIA2 LYL1 IFI16 PREX1 TGFBR2 SAMD9 TEP1 ZNF100 PCDHGB7 ENC1 BCL6B ZNF432 CYB5R4 KDM7A STING1 PTPRCAP ZNF426 TAX1BP3 ZNF420 TNFAIP3 GNA15 PARP8 ZNF114 ZNF274 SMC4 CTHRC1 CD180 ZNF329 PDCD4 LRRC14B MAP4K2 TCF19 TNKS NPY ABHD4 PTGER4 HERC2 YPEL5 APOL6 SKIL ERV3-1-ZNF117 TRIM38 DDIT4L KDM3A SKA2 KLF12 RNF24 IRAG2 PLIN3 CORO1B CAMSAP2 BRD10 ZNF227 AKAP9 EVI2B EVI2A NXN CDC25B CD82 UBA7 PKD1 MAP1LC3B RIPK1 ZNF260 ZEB1 PPFIBP1 F2RL3 GP5 IRS1 ARSD SERINC3 PPP1R16B HLA-A SLBP ATM GPR146 PCDHGB1 HBEGF P2RX5 ESAM LRRC15 TRIM5 NEURL1B H1-0 DHRS2 PCDHGA3 PSD3 TMEM181 ZNF136 SLC48A1 ATOSA SLC44A2 UTRN ENG HLA-C ZNF254 LOC728743 SERPINH1 ZNF726 SENP7 LGR6 PEAK1 PNRC1 ZNF721 CELF2 ZEB2 SOCS2

Column: 41388_2025_3305_MOESM3_ESM.xlsx-SUMO-activated_507-SUMO-activated_genes
Genes (493): FAAP100 NDUFB7 LRRC14 MBP GALNT2 ELFN2 PPDPF DFFB TMEM259 NEU3 CHCHD10 GFI1 PSMD3 ZNF511 HYAL2 CLUH INTS1 CLEC2D AFF3 SAPCD2 MRPS24 SERINC2 NHP2 UBASH3B KCNJ12 WDR46 PLD4 TUBG1 VPREB3 PPAN MT1X MLLT1 PRELID1 TELO2 THOC6 RIPOR1 BID IGLL1 SNRPB MZT2B SARDH RPS28 CPSF1 COX6A1 CHLSN TARS3 HIP1R SERHL2 POLD1 CUTA DNPH1 WIZ SLC2A1 URM1 ACTR3C DENND3 LSS AK4 DPEP1 LYAR EXOSC7 B4GALT2 DUS1L EIF4EBP1 PEPD HIC1 CXXC1 FBRSL1 LSM4 CD320 NDUFA2 BCR UQCC4 RHOB CYC1 PRPF31 NPM3 TRMT2A NOL6 MRPL20 TBC1D16 MYC ANTKMT MYBL2 RRP1 HAGHL SDC1 PRR7 IFRD2 MAPK13 JMJD4 ID3 DCXR WDR62 GATM NDUFS6 FASTKD2 NSG1 TFAP4 ANKRD33B WDR3 RECQL4 TRAPPC2L KAZN SH3BP2 DIP2C TTC7A GPT2 DPM3 GCDH TOMM5 DPH2 WDR77 FAN1 NOC2L CD151 NT5DC2 NLN RTL10 CCDC69 TBCD FAM53B TEF MT1G MRPL36 UTP4 CD53 IMP4 ELOB FJX1 BCL2 TSR1 GPS1 ATP5MC1 SLC25A19 TUBB2A NUBP2 NOC4L TCERG1L NCLN PUF60 SCARB1 GLDC INF2 SF3B4 PFDN2 KLHL23 SAMHD1 HSF1 WDR36 PDXDC1 SLC19A1 OGFOD3 PPIF GALK1 NRG3 MRPL38 CCNQ TIMM13 HIRIP3 MARS2 TNFRSF8 AKR1B1 MGAT5 TIMM44 RBM14 TCHP MRTO4 GRWD1 PSMA7 PKMYT1 EMG1 MRPS34 PMM2 RANGAP1 PRKAR1B ZNF593 TKT PINX1 BYSL LRRK1 ATP6V0E2 NRXN3 UQCRC1 FPGS GNG7 DHX33 SLC29A1 NDUFA11 SIVA1 ADISSP CHCHD6 UQCRQ FASTKD4 SLC43A3 RPF2 KIF26A FCRLA SLC52A2 IRF2BPL SBF1 GALNT14 MACROD1 SERINC5 SYTL1 TAGLN2 NCK2 DDX19A NAA38 MCM4 PDLIM1 HMGA1 PUS7 PDK1 HGH1 PHPT1 PGBD5 DCTPP1 VPS37B CD24 LDHA RPUSD1 CTU2 C12orf75 PNPT1 MBD3 TFDP1 GUK1 MPP2 GATD1 LONP1 GLUL THOC3 QDPR TOMM6 EXOSC5 MTFP1 TEDC2 MCRIP2 ZAP70 WDR18 PTPRM MPST CHST12 APLN TMSB4X DDX28 ARMC6 TUFM ROMO1 MRPL4 DUS3L LAS1L MCM2 RPIA RGS19 TBL3 RPL8 EEF1AKMT4 SLC25A39 PLEKHJ1 SUSD3 MCM6 RABEPK POLR2L SNRPF MFSD12 WDR74 EBNA1BP2 PYGB GADD45GIP1 CHKA GSE1 RPUSD2 PPP5C SPTBN2 IMPDH1 SF3B5 APMAP RASSF4 MRPS26 ID2 AP1S3 MT1H CCDC88C TPST2 ZNRD2 SLC7A5 RAD51 MRM3 RHEX POLRMT CYBA MAD2L2 GATAD2A CDK4 POLR3E MRPL12 PALD1 AHDC1 MFNG ALYREF MRPL14 MRPL28 PHB1 TNFRSF1B PWWP2B SSNA1 MPHOSPH10 DRAP1 TONSL MCM5 BCL6 EIF5A NSMF SURF6 GRK2 FABP5 NDUFAF8 NUDT1 MT2A NKD2 DGCR8 CPSF4 POLG CORO1C MAD1L1 NOP16 SEMA4D NME1 E2F1 PPAN-P2RY11 CCDC154 DNAAF5 AURKAIP1 KAT2A NFKBIA SYNGR2 ZNF598 SMAD7 PHACTR3 SLIRP FDXACB1 DHCR7 PFKP ANAPC2 TEAD4 PAQR4 TCF3 MIF ATF5 EARS2 EFHD2 WDR4 TTLL12 PHOSPHO2-KLHL23 TRMT61A NPRL3 DHX37 BRAT1 KCTD17 TMEM147 MLST8 TBC1D2B DBN1 GTPBP3 TRMT10C METRN TRIP13 RASL10B SDF2L1 ZC3H12D TOMM40 PPIH TCOF1 TCL1A HSP90AA1 CD22 CPOX THOP1 CARS2 ZNF787 CYTH3 DPP7 TMEM109 RCC1 CCDC85B LMNB2 PRRT3 RGMA POLM TERT PGAM5 SLC39A10 CCDC86 TRUB2 POP7 RRS1 RRP1B ATAD3A PUS1 MYBBP1A SRM SCAMP3 TRPM2 H2AX CENPM UCK2 FZD3 AEN NEK6 BRI3BP NADK JCHAIN RGS16 CCDC167 NR3C1 TSLIG3A DDX39A IQSEC1 POLR3K MRPL11 RUVBL2 TRAP1 HSPBP1 CCDC124 RPS19BP1 RAB20 SLC3A2 CACTIN RAPGEF1 DAAM1 HS6ST1 ACP3 TNFSF4 MCAM CAPN15 IKZF2 CD38 E2F2 SGTA MYO1B FBXL16 PTRH1 IPO4 RRP7A SCML4 SOX7 NLE1 FARSA SMG5 CD81 SLC38A5 BOP1 CHCHD1 KCNAB2 ARHGEF18 KXD1 ATP1A3 CLPTM1L BANF1 MRPL34 TAFA5 SCRIB CMTM7 RRP9 LSM7 CORO2B CORO1A URGCP-MRPS24 SYT11 DDX10 SMIM3 TIMM50 ID4 BAHCC1 POLR2F RASA3 EIF4A3 NTHL1 POLR2E IRAK1 NDUFS7 UNG PTGES2 PIN1 PYCR1 FOXRED1 GRK6 ITM2C PM20D2 GPATCH4 TRMT1

Column: 41388_2025_3305_MOESM3_ESM.xlsx-SUMOi-UP_320-SUMOi-upregulated_genes
Genes (300): TSPOAP1 MDM2 ZNF268 GPER1 MCRIP1 TGFBR2 ATF7IP TMEM263 KANK2 TACC3 GNG11 ZNF253 DEPP1 CABLES1 PDGFA TP53INP1 TRIB1 NPY GPSM2 ADAMTS15 ZNF569 NAGK PREX1 CDC25B UBE2H GNA15 TULP4 MKI67 ZNF274 TRANK1 CTDSP2 FAM43A CHD2 ZMIZ1 ZNF329 OAS3 ZNF836 ZNF606 SPRY2 GPSM3 BACC1 PRKD3 MZB1 TMEM129 SLC26A9 IER2 HLA-DOA LRRC14B TMEM181 IL10RB IRF1 IRS1 UNC13B PCNT EVI2A ZNF737 CPAMD8 QPRT ZNF43 JUND BTBD2 LHFPL2 JAK3 KBTBD11 PLXNB2 HLA-B GLG1 ZNF675 TNK2 MED12 SHPK DLG4 ZNF467 ADCY6 LITAF TNFAIP3 PDCD4 PKD1 WFS1 FAM53A DDAH2 ENTPD4 BTG2 TXLNB HMGCS1 CHST2 ENG LAIR1 CLIP2 PLEKHG4B BEST3 TRIM6 GRAP PTPN7 NFATC4 ZNF681 HLA-DPA1 HECA STING1 TENM4 HLA-E PBXIP1 CDKN3 PTGER4 RAB13 GJC1 ZNF525 PLCG1 TMSB4Y CIT ARHGEF10 PALM AOPEP CDKN2D PARP14 YPEL3 ZNF140 ARHGAP4 POU2F1 GP5 CDS2 PSD4 SEMA4B APAF1 SMIM14 BCL6B POU2AF1 IPCEF1 UBALD2 ADGRL1 NFYA RNF213 HIVEP2 MGAT5B LYL1 SESN3 TEP1 TRIM5 ADAMTS9 PLEKHG2 NAV1 CUEDC1 NXN PLXND1 PALM2AKAP2 ZNF667 STARD9 GSN PPP1R18 RALB DHRS2 ABCA1 ESAM PITPNM2 CDK6 PTCRA EPB41L1 RARA ZNF605 PPP1R16B BST2 PRAG1 SUN2 F2RL3 CREB3L1 OPTN ETV5 ZNF100 PLIN3 ENPP2 SH3PXD2A MACF1 RNF44 ZNF608 CTHRC1 UHRF1 APC2 HERC2 MXD4 CARD8 PANK2 LOC728743 COL9A3 HDAC5 CDC42BPB UBR4 PELI2 ARPP21 ZNF260 SOCS2 GBP4 LGR6 SLBP SUMO3 SKA2 FMNL3 PDGFRA ZFP36 ATP8B2 AKAP9 LRRC15 CDKN2C ZNF614 FERMT2 SPINK4 KIAA1671 NEURL1B HLA-DPB1 ZNF704 TCFL5 H1-0 RESF1 DUSP6 CIITA ATP2A3 PRKG1 DYNC2I2 SH2B3 BMF HLA-DRA DNTT TBXA2R PLSCR1 DOCK10 WBP1L PRKCH HLA-DRB1 MILR1 MDK HLA-C SETD1B DAB2IP PNPLA8 ZEB1 ZNF850 CD34 A2M PTPRJ EIF2AK3 LIMCH1 MYO18B PTPRCAP CORO1B MAP4K2 HFE CNTRL HBEGF RGMB ITGA6 ZNF28 STX7 TIPE1 MYO18A SMIM3 SEMA6C KLHL24 UTRN ZNF726 ZNF84 SHANK3 CRAMP1 ZNF682 YPEL5 SNN RGL1 CHD3 EDA EVI2B HECTD4 HERC3 CCNG2 ROCK1 UBE2J1 SORBS1 ZNF506 CBFA2T3 ARRDC5 SLC48A1 MAN1A1 HLA-A TRPV1 TRIM37 SERPINH1 CD82 CELF2 EGFL7 SPN TCF19 SLC44A2 SFMBT2 CSGALNACT1 APBA1 TRIM38 ARL4D PDGFRB SLC25A24 DDIT4L ARHGAP23 GPR146 SKIL

Column: 41388_2025_3305_MOESM3_ESM.xlsx-SUMOi-DN_91-SUMOi-downregulated_genes
Genes (90): NTHL1 DDX10 DFFB AEN SYTL1 CHCHD10 RRP1B APLN CCDC69 CD24 NSMF ID3 KCNJ12 MT1G ANKRD33B MYC TOMM40 CLEC2D SYT11 GATM CCDC154 ID4 LDHA FCRLA SAMHD1 DGCR8 IKZF2 C12orf75 PDXDC1 DAAM1 MYO1B RPF2 ACP3 CD38 FZD3 TRUB2 BAHCC1 HYAL2 JCHAIN FDXACB1 TRMT10C TTLL12 KCNAB2 NPRL3 TSLIG3A SERINC2 GLDC SLC39A10 RASA3 MPHOSPH10 PHOSPHO2-KLHL23 AK4 HSP90AA1 PUS7 TEF CCDC86 LYAR LSS UBASH3B PGBD5 NRXN3 CCDC167 MBP SLC2A1 PNPT1 AFF3 SCML4 PDK1 NKD2 PTGES2 SLC29A1 KLHL23 WDR3 RPIA HIC1 CMTM7 FASTKD2 RGS16 CD22 TCL1A SCARB1 RASL10B LAS1L EARS2 WDR36 BCL2 BCL6 NLN RGS19 MT1H

Column: 41388_2025_3305_MOESM3_ESM.xlsx-Dex-UP_357-Dex-upregulated_genes
Genes (332): LFNG BTNL9 MAPK8IP3 PPP2R2C SHANK3 RPS23 DPEP1 LOC728743 HS1BP3 HLA-DRB1 CTSB CALD1 TRAF3IP2 SOCS2 CEMIP2 IQSEC1 DOK3 PIK3IP1 MSL3 IL6ST BEST3 HLA-DRB5 F2RL3 RGMA CA2 PIGV MED13L GNPTAB GSK3B KLHL6 HIP1 CD24 PREX1 BTG1 KLHL36 WBP1L HLA-DRA BMF RPL31 SOCS1 AKNA DMWD ARID5A MXD4 STAT2 HLA-DPB1 CDC42EP2 CYBC1 ZFYVE28 PRKCH SPTBN1 MAP3K6 FAAP20 CHST2 TERF2 YBX3 UBASH3B CCDC88C MPP7 PRKD2 SCML4 NXN CPQ GPER1 RALB PXDN TSKU NR3C1 CHST7 ZBTB40 LAPTM5 GFI1 SUSD6 TARS3 BLK TP53INP1 PATZ1 PITPNM2 ADGRE2 REPIN1 PSD4 GLUL CD53 RPL22 FLI1 LRRC14B ACSS1 CD72 CASTOR1 SBF1 PLXND1 SLC9A9 DAB2IP AEBP1 SEC14L1 ADA KLF2 NKD2 RARA GSN OGG1 RHEX NAALADL2 YPEL5 RAP1GAP2 SLC48A1 INSR GSDME TRIB1 NSMCE1 FKBP5 RHPN1 PPM1H DIPK2A RNF44 FAM43A MCTP2 RAPGEF1 ADAMTS15 ZNF592 HLA-DQB1 LSS TPST2 PRX WASF2 TNFRSF1B CSGALNACT1 TAFA5 LRRK1 ADGRG1 HLA-DPA1 GADD45A TMT1A RRBP1 SDC1 P2RY14 KLHL24 IL17RA XXYLT1 AP1B1 IRF4 CORO2B AHDC1 ETS2 ARHGAP6 KCNS3 CPAMD8 TNK2 WWC3 ISG20 ATP13A2 ITM2C SH3BP2 PTPRM PHACTR3 GATA3 SARDH SUSD3 KCTD5 MIDN KIAA1671 FAN1 ATP4B AMOT CD74 SYNE3 ZC3H12D MTMR10 BCL7A DENND3 SMAD1 HLA-DQA1 ARHGEF7 H6PD FBXL16 PCTP PTPRE KIF26A LMF1 CBFA2T3 DGKD AGAP1 MAN1A1 STK32B TSPAN9 OGFRL1 GAB1 TKT PRKCZ CLN8 SLC6A6 DIP2C EZR COBL RTL10 NKAIN4 FGFR1 RPS25 STK24 SOX7 RAPGEF5 TIMP2 TCF3 FAM53B ZEB2 TSPAN14 HLA-DQA2 UNC13D ASB13 MCAM ATP8B2 MBP MAPK13 KCTD17 GYG1 DEPP1 TMEM100 TLE1 DDIT4 SMIM3 PTPRCAP BCR ADAMTS17 SMOC2 ANKRD33B CEACAM21 DOCK9 RCAN1 FADS3 TAPT1 ID2 ACTR3C PPP1R16B EMP2 PDCD4 PLEKHJ1 MGLL WFS1 BTG2 PHYHD1 SMAP2 JUND HDAC7 SCFD2 NCOR2 RIMS3 TBL1Y LSP1 HLA-DOA HPS4 RHOB TRPM2 TCERG1L PWWP2B PSMB8 VDR HIVEP3 STAG3 TSC22D3 PBXIP1 TBCD KLF9 BAHCC1 HLA-DMA ATP2A3 SH2D4B ARPP21 ZBTB47 DDR1 BST2 SMAD7 GOLGA7B LAIR1 MTMR3 SIDT2 ZBTB18 SETD7 OR7A5 MLXIP DNTT ADGRE5 RASSF4 MYO10 NRN1 PTCH1 BCL2L11 CIAO3 HECTD4 SLC44A1 TNFSF4 GCSAM PLEC SERHL2 ZNF672 GRAP SERINC2 ZFP36L2 GPR146 ZHX3 TXNIP MICALL1 CLYBL CIITA CIC CYTH3 RHOBTB3 PRAG1 CSK SNN CXCR4 OPTN MYO5C GNG7 ST3GAL5 PER1 AKAP13 KCNK3 KLF13 TMEM65 RASA3 NFKBIA ARHGEF18 TAP1 RPL37A TNFRSF21 HLA-DMB NRXN3 LDLRAD4 AKR1B1 LILRA2 PHYH IQGAP2

Column: 41388_2025_3305_MOESM3_ESM.xlsx-Dex-DN_188-Dex-downregulated_genes
Genes (184): PGK1 PGAM1 MTHFD2 FAM107B ATP2B4 MDM2 GLDC UBE2S AKAP12 JCHAIN DLGAP5 CACYBP PCDHGC4 PPAT BCAR3 ELOVL6 PCDHGC3 PHLDA1 TRIB3 HMMR LGR5 CLIP2 NAMPT TPI1 MEX3A NADK2 PCDHGB1 NUCB2 AK4 POU2AF1 PCDHGB4 BNIP3 ENO1 CDKN1A PKM PTPN7 ATF5 ID3 PFKFB3 KDM3A PAICS KIF14 PCDHGA4 STK26 PCDHGA5 SLC7A11 PCDHGB3 KIF21B PRKCE P4HA1 HSH2D HSPE1 TTF1 HMGCS1 PHGDH CD22 PRDX1 LCK PCDHGB2 MDK FADS2 ALDOC MS4A1 MZT1 MEF2C PCDHGA6 APOBEC3G TLR10 SPIB NAB2 STK17B ZNF267 TSPAN13 ALDH3A2 CCND3 ALDOA FAIM TUBA1A GSTP1 EFNB2 RUNX1 DDIT4L PCDHGB7 PPFIBP1 LGALS3BP PCDHGB5 IL7R TOP2B NRIP1 MAPK6 HSP90AA1 HK2 DEPDC1 MARCKSL1 PDK1 LEF1 SLC4A7 SOX4 CCM2L TASL SEC24D EVI2B PCDHGA12 CSMD1 PCDHGA2 CDC45 PCDHGA9 POLR3G GFPT1 PFKFB4 RASD1 SLC8A1 PTPN6 CDC25A ITGA4 PBX3 SREBF1 NHSL1 PSMD14 GMNN RBP1 STC2 STAP1 IFI30 PCDHGA11 YRDC ZBTB21 NUF2 PCDHGB6 HSPD1 POFUT4 LAT2 SPP1 KANK2 TXNRD1 RFC5 C12orf75 IL2RG JUP SPSB1 PCDHGA3 PIK3C2B TP53I11 IRF2BP2 APBB1IP HSPB1 PRKAR2B MYO1B ETV5 DDN BCL6 UGT3A2 PCDHGA1 KCNJ2 AKR1A1 CLEC2D CSRNP3 MKNK2 ASS1 ELK3 STIM2 GBP1 CNTN2 PCDHGC5 PCDHGA7 OAS3 GCNT1 IPCEF1 AMMECR1 MAP1B HERC5 PCDHGA10 DIAPH1 LDHA ST8SIA4 BCL2 PBK PLEKHO1 PCDHGA8 SLC2A3 GPT2 NCAPG PLCG2 ASNS

Column: 41388_2025_3305_MOESM3_ESM.xlsx-Dex-UP_SUMOi-UP_63-Genes_upregulated_by_both_Dex_and_SUMOi
Genes (56): P2RX5 TNKS CBFA2T3 RNF44 EIF2AK4 OPTN CAMK2D TCFL5 YPEL5 ATOSA CNR1 TSC22D3 ZMAT3 TRIB1 ZEB2 TNK2 BST2 SMIM14 TMEM129 UBL3 RARA CSGALNACT1 LRRC14B UBE2H PNRC1 SHANK3 SNN PPP1R16B RCSD1 BEST3 ARAP2 PDCD4 PRKCH FHIP2A ABCA1 MAP1LC3B GPR176 MAN1A1 ARSD PDGFRA GALNT7 PBXIP1 ADAMTS15 DEPP1 CREBRF SATB1 TAX1BP3 ARPP21 TRANK1 SESN3 ARHGAP6 KLHL24 NXN KDM7A GCSAM KIAA1671

Column: 41388_2025_3305_MOESM3_ESM.xlsx-Dex-DN_SUMOi-UP_57-Genes_downregulated_by_Dex_and_upregulated_by_SUMOi
Genes (57): TOP2B PBX3 PTGER4 PHLDA1 PCDHGB6 PCDHGA10 PCDHGB1 KCNJ2 ST8SIA4 DDIT4L OAS3 IL7R PCDHGA3 IPCEF1 SOX4 PPFIBP1 CLIP2 PCDHGA11 PCDHGC5 IL2RG PCDHGA2 GBP1 ZNF267 KANK2 PCDHGA6 ZBTB21 HERC5 SLC2A3 PCDHGB4 PCDHGA4 PCDHGB7 MEF2C PCDHGA1 HMGCS1 POU2AF1 PTPN7 PCDHGC3 STAP1 ELK3 PCDHGB3 SPRY2 PCDHGA8 PCDHGB5 PCDHGA9 PCDHGB2 PCDHGC4 ATP2B4 NADK2 KDM3A PIK3C2B PCDHGA5 ETV5 MDM2 EVI2B PCDHGA7 LEF1 PCDHGA12

Column: 41388_2025_3305_MOESM3_ESM.xlsx-Dex-UP_SUMOi-DN_71-Genes_upregulated_by_Dex_and_downregulated_by_SUMOi
Genes (69): TARS3 NRXN3 TCF3 CD53 SH3BP2 PTPRM ITM2C DIP2C RASA3 LRRK1 TPST2 BCR AHDC1 SMIM3 SUSD3 TBCD SDC1 UBASH3B BAHCC1 ZC3H12D LSS NR3C1 MAPK13 FAN1 TCERG1L RGMA SCML4 ID2 GNG7 RTL10 KIF26A RHEX DPEP1 IQSEC1 ARHGEF18 SBF1 RHOB SERINC2 ANKRD33B SARDH FBXL16 CCDC88C TNFSF4 SMAD7 MBP TAFA5 ACTR3C CD24 RAPGEF1 CORO2B PLEKHJ1 GFI1 DENND3 SOX7 MCAM TRPM2 TNFRSF1B FAM53B KCTD17 SERHL2 RASSF4 PHACTR3 GLUL NFKBIA TKT AKR1B1 CYTH3 PWWP2B NKD2

Column: 41388_2025_3305_MOESM3_ESM.xlsx-Dex-DN_SUMOi-DN_82-Genes_downregulated_by_both_Dex_and_SUMOi
Genes (78): CTU2 TCOF1 PFKP PHB1 NCLN NME1 ATAD3A MIF SNRPB THOP1 BOP1 MCM2 PIN1 PHPT1 ARMC6 ZNRD2 WDR18 SDF2L1 SAPCD2 RCC1 ALYREF MT1G NDUFB7 SLC3A2 CENPM DUS3L B4GALT2 CD320 VPREB3 NT5DC2 GADD45GIP1 MT1H HSPBP1 ID3 LMNB2 SIVA1 TEDC2 MRPL12 PKMYT1 DHCR7 TOMM40 TUBG1 CLEC2D MCM5 SLC29A1 DBN1 TELO2 PPDPF POLD1 MCM4 TRMT2A MRPL4 TONSL LONP1 PFDN2 BYSL SLC19A1 ATF5 SLC7A5 EIF4EBP1 TRAP1 MRTO4 PYCR1 FABP5 IFRD2 FARSA TAGLN2 ELFN2 GPT2 ADISSP DDX39A POLRMT RECQL4 DCTPP1 CCDC124 NAA38 CLUH SRM

Column: 41388_2025_3305_MOESM3_ESM.xlsx-Dex-UP_SUMOi-UN_291-Genes_upregulated_by_Dex_compared_to_vehicle_control_but_not_upregulated_by_Dex_SUMOi_compared_to_Dex
Genes (270): RAG1 P2RY14 GADD45A ADGRE5 FGFR1 TNFRSF21 CDC42EP2 PTCH1 PSD4 TP53INP1 IFNAR1 HDAC7 ADGRG1 OGG1 PREX1 NCOR2 GNPTAB SUSD6 RHPN1 CTSO TMEM100 PIGV GSDME HLA-DRA DAB2IP PATZ1 NAALADL2 PIK3IP1 ZNF672 PHYH RPL37A ARHGEF7 MSL3 TERF2 IL17RA RRBP1 WFS1 EZR AKIRIN2 LDLRAD4 ZKSCAN1 CD96 H6PD AGAP1 KLF9 LAPTM5 ZFP36L2 BIRC2 MCTP2 PSMB8 ST3GAL5 CIITA IRF4 PCTP BMF STAG3 HLA-DOA GYG1 MTMR3 RPS23 CA2 ZBTB47 PCDH9 CASTOR1 FKBP5 SORL1 ADGRE2 FAM241A MICALL1 HLA-DRB5 BACH2 CYBC1 HLA-DPB1 TMEM65 ZHX3 FAAP20 PRKCZ TRIM13 SMOC2 GATA3 HECTD4 FAM43A MTMR10 HLA-DQA2 LNX1 YBX3 MXD4 STK32B DMWD MIDN ITPR2 TMT1A IQGAP2 TSKU SPTBN1 ASB13 PHYHD1 CPQ SYNE3 KCNK3 ATP4B KLHL36 ETS2 LOC728743 EMP2 MYO10 SCFD2 SCARB2 NKAIN4 RHOBTB3 ARID5A IL6ST SLC48A1 DDIT4 RAP1GAP2 DIPK2A GRAP SLC6A6 DGKD GPR146 F2RL3 SLC44A1 CHST7 ATP13A2 ALDH6A1 MPP7 AEBP1 WASF2 CSK LYST MYO5C WWC3 PER1 KCNJ12 STK24 UNC13D PPM1H GSK3B PTPRCAP STAT2 CEACAM21 RPL22 PLEC PITPNM2 POLR3GL APELA VDR CIAO3 TIMP2 RAPGEF5 CPAMD8 RPL31 HLA-DMA PXDN FLT1 RCAN1 BTG1 DDR1 PRAG1 OR7A5 TRAF3IP2 GPER1 GOLGA7B TLE1 LILRA2 SIDT2 KCNS3 TAPT1 HLA-DMB MGLL KCTD5 JUND NBR1 CD74 HIP1 LMF1 LSP1 KLF2 PTPRE CHST2 KMO ATP8B2 ZFYVE28 OGFRL1 FADS3 TSPAN14 AKAP13 LAIR1 GAB1 RIMS3 PRX PLXND1 XXYLT1 SMAD1 CD72 DOCK9 AKNA TSPAN9 DOK3 GLCCI1 MAP1A CENATAC HLA-DQA1 REPIN1 MLXIP INSR ADAMTS17 HPS4 SOCS1 GSN CIC CLYBL HS1BP3 WBP1L ACSS1 ZBTB40 BOD1L1 SH2D4B ISG20 SETD7 TBL1Y HIVEP3 BLK GPR155 CXCR4 SOCS2 RALB KLF13 AMOT AP1B1 SEC14L1 ANAPC16 NRN1 NSMCE1 CEMIP2 CLN8 PDE3B CD69 HLA-DQB1 SLC9A9 BTG2 OPN3 HLA-DPA1 HLA-DRB1 TAP1 RPS25 CALD1 MED13L CTSB DAAM1 MAPK8IP3 BCL7A LFNG ATP2A3 MAP3K6 ADA PPP2R2C PRKD2 ZNF592 BTNL9 ZBTB18 COBL DNTT KLHL6 BCL2L11 FLI1 TXNIP SMAP2 ULBP3 NR1D2

Column: 41388_2025_3305_MOESM3_ESM.xlsx-Dex-DN_SUMOi-UN_208-Genes_downregulated_by_Dex_compared_to_vehicle_control_but_not_downregulated_by_Dex_SUMOi_compared_to_Dex
Genes (201): TRIB3 FADS2 VPREB1 CDC25A RUNX1 CBX4 CD22 CHAC1 DDN NHSL1 SLC7A11 INO80E TUBA1B UGT3A2 HSPE1 PCNA PLK1 CDC20 SPP1 PHGDH OGFR MZT1 PRDX1 NAB2 H2AZ1 PFKFB3 KIF21B CCDC12 AKAP12 TRABD AMMECR1 CSRNP3 PBK POLR3G SLC6A9 AK4 RFC5 MARCKSL1 GLDC TK1 ASNS IRF2BP2 PFKFB4 STIM2 RNASEH2A LAT2 CSMD1 ASS1 CCND3 PDLIM7 TLR10 PSAT1 DIAPH1 DEPDC1 PSMD14 GCNT1 PPAT PGK1 LCK UBE2S ALDOC HSPD1 CDKN1A MAPK6 CNTN2 GFPT1 HSPB1 MDK PKM IDH2 C12orf57 POLD2 PLEKHO1 LDHA BCL2 ITGA4 PLCG2 PTPRF UBE2T TASL PTPN6 AKR1A1 ALDH3A2 NUDT15 PDK1 JUP SLCO4A1 IL4I1 MVD MCM7 KIF22 CCM2L BNIP3 CDCA5 RASD1 STK17B ARPC1B ORC6 MAP1B SHCBP1 POFUT4 HACD1 BCAR3 EFNB2 BCL6 STC2 RRM2 XRCC3 ELOVL6 ENO1 KIF14 TUBA1A NRGN LGR5 ATF4 NRIP1 HSH2D FAM107B IFI30 GMNN APOBEC3G PGAM1 MID1IP1 P4HA1 APBB1IP RFC4 PIK3CD MEX3A CDCA4 KIFC1 KHK SEC24D PSPH EZH2 MFSD11 TP53I11 PRMT1 ENO2 ALDOA ATP6V0B CKS1B SLC4A7 NUF2 MYO1B CDT1 GPI SNRPA PTOV1 ACOT7 CHAF1A TTF1 NCAPG MYO19 MKNK2 MZT2A JCHAIN DLGAP5 SHMT2 MYDGF TSPAN13 MTHFD2 ARL6IP6 SLC25A10 RBP1 FEN1 MDFI NME4 C12orf75 SPSB1 DTYMK CBX2 YRDC MS4A1 ORC1 PCLAF HK2 PTTG1 CDC45 PRKAR2B AURKB FAIM KCNN4 NAMPT RBL1 STK26 SPAG5 HSP90AA1 LGALS3BP HMMR SPIB PAICS NUCB2 TCIRG1 SREBF1 TPI1 GSTP1 PRKCE CACYBP TXNRD1 SLC8A1 SKP2
